Source: Rummagene, which extracts columns of genes from supplementary tables. Genes are given as human symbols even where the study used another organism, and not in the table's order.

Genes (7): ABCC11 FGFR4 IGF1 IL6 IRS1 TLR4 VEGFA
Column: jcav10p1023.nxml--Gene
Caption: Table **1**  Characteristics of the enrolled studiesWWTLR4IL-6IGF1VEGFIRS1FGFR4

Paper: PMC6400800
